Gene lists read by software from the paper's tables and supplementary files (Rummagene). Names were converted to human gene symbols, whatever the organism studied; row order is not kept.

Genes (5): CLDN1, CLDN2, HFE, PCSK9, SREBF2
Column: skae005.nxml-Table_2-Gene_symbol

Genes (14): BMP6, CD59, CYP2R1, EGLN3, EPB42, F2RL2, GP6, HAMP, LGALS1, NMUR1, NUCB2, SLC11A1, SLC4A1, TRPV1
Column: skae005.nxml-Table_5-Gene_symbol

Paper: PMC10874211
